Source: Rummagene, which extracts columns of genes from supplementary tables. Genes are given as human symbols even where the study used another organism, and not in the table's order.

Genes (8): FAM221B, TP53, TSSK4, SERPINH1, KITLG, SPIRE2, PIH1D2, KLF4
Column: pnas.2312724121.sapp.pdf-2-Unnamed_0

Genes (11): COL2A1, TP53, KAT6A, SPIRE2, ACTN3, KLF4, AMH, TSSK4, PIH1D2, FAM221B, KITLG
Column: pnas.2312724121.sapp.pdf-12-Gene

Paper: PMC10873591
